Paper: PMC2964540
Source: Rummagene, which extracts columns of genes from supplementary tables. Genes are given as human symbols even where the study used another organism, and not in the table's order.

Column: 1745-6150-5-58-S1.XLS-interactions-node1
Caption: to human NRs and RTKs to obtain the complete dataset, with a total of **1**  Additional file 1RTK-NR interactions. It contains in 4 worksheets 1) the protein-protein interactions, their scores, their source, the interaction detection method and PMIDs 2) NR-RTK distribution 3)RTK-RTK distribution 4) NR-NR distribution  Click here for file
Genes (55): HNF4A RYK NR3C2 RET FLT1 EPHB6 FGFR1 ESR2 NR4A2 EGFR KDR PDGFRB NR2F2 ERBB3 RXRG CSF1R FGFR3 ERBB2 MERTK PGR RXRA MET NR2C1 NR2C2 NR5A1 NR1H2 NR2F1 NR5A2 FGFR4 AR FGFR2 EPHB1 ESRRB NR1I2 NR0B2 NR1H3 NR0B1 NTRK2 NR1I3 NR2E3 EPHB4 RARA RARB INSR NR2F6 THRB THRA ERBB4 EPHB3 IGF1R EPHA2 ALK ESR1 TEK TIE1

Column: 1745-6150-5-58-S1.XLS-interactions-node2
Genes (49): ESRRA RYK RARB EPHB1 PDGFRB EPHB6 VDR FLT1 INSRR EPHA4 RXRA MET FLT4 RORA FLT3 THRB NR0B2 RXRB NR3C1 THRA ERBB3 TIE1 NR4A2 EPHB2 ESR1 NR2F6 RARA NR2E1 RARG AR PDGFRA NR1H4 NR5A1 NR2C2 IGF1R NR1D1 ERBB2 CSF1R INSR ERBB4 NR1H2 EGFR ROS1 NR1I3 KDR NR0B1 ESRRB PGR NR2F1

Column: 1745-6150-5-58-S1.XLS-NR-RTK_distribution-Unnamed_0
Genes (63): RYK HNF4A NR0B2 NR1I3 NR5A1 CSF1R IGF1R MET ERBB4 THRB FGFR3 RARB AR NR2C1 RXRA FLT1 NR3C1 PGR EPHA2 ERBB3 NR0B1 NR3C2 NR1H2 FGFR4 NR2F6 NR2F1 NR2F2 NR2E1 EGFR RXRG ESR1 THRA PDGFRA ESRRB FGFR2 ERBB2 RORA ALK RET EPHB3 FGFR1 INSR PDGFRB MERTK NR2E3 EPHB6 INSRR ESRRA NR1I2 EPHA4 ESR2 TEK NR4A2 EPHB2 KDR NR1H4 EPHB1 NR5A2 RXRB NR1H3 EPHB4 NR2C2 RARA

Column: 1745-6150-5-58-S1.XLS-RTK-RTK_distribution-Unnamed_0
Genes (27): FGFR1 FGFR2 PDGFRB FLT1 ERBB3 PDGFRA FLT4 EPHA4 ERBB2 IGF1R CSF1R EGFR FGFR4 EPHB2 EPHA2 TEK INSR FGFR3 EPHB1 TIE1 RYK INSRR EPHB3 ERBB4 MET EPHB6 KDR

Column: 1745-6150-5-58-S1.XLS-NR-NR_distribution-Unnamed_0
Genes (30): NR3C1 THRB NR1H3 THRA NR2C1 RARG NR1D1 NR1I3 NR2E3 RXRA RORA NR1H4 ESR1 NR0B1 NR2F1 NR1I2 HNF4A RARA NR0B2 ESRRB NR2F6 ESR2 ESRRA NR2C2 VDR NR5A1 RXRG AR NR1H2 RXRB

Column: 1745-6150-5-58.nxml--node1
Caption: degree distribution and betweenness centrality measures. The highly ranked nodes are listed in Table **3**  Potential hubs of NR-RTK networkNR0B2EGFRNR2F1ESR1ERBB2RXRANR1D1NR2F6NR2C1PGRIGF1R
Genes (22): NR4A2 NTRK2 TIE1 HNF4A ESR2 CSF1R RET PDGFRB PGR ERBB2 IGF1R RARA THRA ERBB4 FGFR4 EGFR ALK NR2F2 ERBB3 AR EPHB6 EPHB4

Column: 1745-6150-5-58.nxml--node2
Caption: degree distribution and betweenness centrality measures. The highly ranked nodes are listed in Table **3**  Potential hubs of NR-RTK networkNR0B2EGFRNR2F1ESR1ERBB2RXRANR1D1NR2F6NR2C1PGRIGF1R
Genes (24): EGFR ESR1 ERBB2 ERBB3 THRA NR1D1 ROS1 INSR IGF1R NR1H4 ESRRB NR3C1 PDGFRA EPHB1 NR2E1 PGR FLT3 NR4A2 RARB RARA CSF1R ERBB4 AR MET

Column: 1745-6150-5-58.nxml--Protein
Caption: degree distribution and betweenness centrality measures. The highly ranked nodes are listed in Table **3**  Potential hubs of NR-RTK networkNR0B2EGFRNR2F1ESR1ERBB2RXRANR1D1NR2F6NR2C1PGRIGF1R
Genes (11): ESR1 IGF1R NR2C1 NR0B2 NR1D1 NR2F6 PGR ERBB2 EGFR RXRA NR2F1
